Paper: PMC9539848 (part 2 of 2)
Source: Rummagene, which extracts columns of genes from supplementary tables. Genes are given as human symbols even where the study used another organism, and not in the table's order.

Column: PATH-257-579-s008.xlsx-HEY1-NCOA2_vs_HEY1-NCOA2-ctrl-geneSymbol
Genes (1821): SORBS1 TAPBPL XRCC2 ST8SIA1 RAI14 WFDC3 BCL2 DTL PLLP WNT4 PPP4R4 ADGRB1 GUCY1A1 ADARB1 THSD1 HHIP NOTCH3 TSHZ1 SPOCK3 TSPAN15 RFX2 COL15A1 NPY4R2 ADRA2C INHBB DYNLRB2 ROS1 KLHL29 ELAPOR2 PMP22 ADAM22 GSDME FES KCTD12 TMTC2 SYT13 EPHA7 QPCT CDK5RAP2 XRCC3 EPHB6 LMOD1 MED12L GUCY1B1 MAP3K21 CAP2 STKLD1 ENPP1 CLIC3 HMGA1 LGALS3 CACNA2D2 TTPA RTL1 UNC5A GJB2 NANOS1 TNS2 PPARG IFNLR1 ITGB7 STC1 CCN4 PDE1C NTRK2 ALDH1L1 MAFB ITPR1 IL7R TGFB3 HS3ST2 MT1G KIF11 DENND2D CX3CR1 CACNA1H PRICKLE1 FAM110D HIC1 RABGAP1 SBSN LRRTM1 CAVIN4 SOX6 RAB30 DNAH5 LRRC8B NRROS ADGRL3 ADAMTS5 PRTG PRDM1 SPP1 EDNRA RIPOR3 LRRN2 PURG TRIM36 SLC7A14 DLX3 PIK3R1 LAT2 SDK2 MMP11 MBNL3 ZNF443 ARVCF COL24A1 ELAVL2 CRMP1 TGM2 PID1 LOXL4 GRIK4 MAP1LC3C CRLF1 CFAP58 HSD17B2 CDK5R2 KIAA1549 ITPKA HSBP1L1 TES PTPRR PRR5L INSIG2 SLC46A2 ARHGEF6 SPDL1 PLCH2 TLN2 HRK CACNG4 FLVCR2 CLSPN AMPH SPOCK2 NRN1 SOX4 SLC30A3 ACTN2 NIBAN1 HECW1 CXCR4 UBL3 LTO1 GLYATL1 TOGARAM2 PACRG DEGS2 PPP1R1A ARHGEF37 INKA1 GPC2 ABCA4 P2RY6 ETV7 TUBA8 PRKCQ COMP GFRA2 FAXDC2 MIPEP GALNT18 FBLN5 CRISPLD1 COX6B2 SNTG2 PTGIR KDR TG GLUL C1QL4 PARM1 TRANK1 PAX6 TRIL IFI30 PKD1L1 PPM1E NEURL1 AFAP1L2 CREB3L1 PRSS35 EGR3 PADI1 ARL6IP5 KANK4 NLRP10 ITPKB RAB27B MGAT4A MISP PRKG1 METRNL GABBR2 IGFN1 TTC39C KREMEN2 TXLNG TMEFF1 CD4 SAA2 AIFM2 RASD2 SEMA6D TMEM47 TTC9 HKDC1 POU3F2 IFITM10 FGFR2 DLL1 SLC13A5 NEFL TIMP3 B3GNT7 RSPO3 CCBE1 PLEKHH1 PCDHAC1 BGLAP TSPAN1 KCTD4 RGS16 CNIH3 PAPPA MYCL COL12A1 GRAP FOXC1 ABHD4 GCOM1 TRIM6 BEND5 RGS7BP LGI2 NPL PDGFRL ENAM AKR1C3 TMEM171 MAN2A1 MYO5C FHOD1 SYT17 SORL1 NPTX1 SSBP2 CELSR3 SAMD5 IL18R1 SEMA5A AJAP1 OLAH NKD1 GALNT12 ELOVL2 PLPP3 UMODL1 STAB1 NDE1 C2CD4A HS6ST1 ORC6 PPIL6 ESR2 KRT80 GPR143 SCIN MMP16 KCNK9 TMEM255A ERCC6 DPY19L2 TRMT9B NCKIPSD AR PTHLH GFPT2 SMIM10 CGB7 PM20D2 GPRC5B CASS4 SERPINF1 CHRDL1 GPM6B UNC5B NPW CNKSR2 GP1BB WNT10B SESN3 GDF7 PLCXD3 ADGRE2 UNC13B RFLNB CDK18 PLAC9 DLX4 FHOD3 PORCN MAB21L1 FAM78A ADGRE5 EFNA2 SIPA1L2 FGFBP3 SMAD6 KCNA1 RAI2 PLAT EXOC3L2 CDC45 FLRT1 SNAI3 KSR2 BRINP1 MAF DUSP6 BST2 GDF5 GRIN2A RIMKLA CCNE2 CXXC4 NCAM1 LRRN4 PLEKHA7 LBH RELN TSPAN18 PLPP2 NUDT10 DUOX1 ST6GAL2 MAP2K6 PECAM1 CD200 HTR1F BMP6 RBM11 PARP4 RNF39 SEPTIN5 S100A1 ATP1A3 EMID1 GCNT4 LGR4 KRT16 JPH3 CDC6 CORO2B SLAMF8 RGS11 PLXNC1 ZNF711 S1PR1 ENDOU C1QTNF9B PDGFRA RNF227 MT1X BSN ZNF367 VIP C2CD4C KISS1R GATA4 WDR12 RCSD1 MGAM DGKB PPP2R2C ADAMTS8 DNER PKP1 HMGB3 ISM2 CAPNS2 EPHA4 IRF1 ZFP69 ILDR2 GSDMA SPINT2 ZNF521 ITGA9 HTRA3 TMEM151B SPATA6L FOXO1 TXNIP ANK3 SLC35F3 HES1 LRATD1 GATA6 OPHN1 SLC12A8 BMP2 DNAJB4 FGF18 TPPP FOXF1 EDARADD UBE2QL1 SLC5A3 KCNS2 GPR3 SERPINB1 CRHBP CRACR2B KCNK2 TRPV1 FAM47E-STBD1 RNF157 ESCO2 MYOZ1 VEGFD STAC2 RASL10A MAN1A1 CAMKK1 SMIM38 GALNT15 PLD1 P3H2 PPP1R14A PLPP4 SAMD3 PKP2 KLF11 HERC5 MT1M MEGF11 NXPH3 TWIST2 NGFR SMKR1 EPHA3 DHRS3 CLMP KCNE4 ANKRD29 FRAS1 SLC22A23 GPR88 DMRT1 RASD1 PCDH7 GYG1 KLF4 TNFRSF10C ANPEP ANKRD55 TGFBRAP1 LONRF2 GALNT14 KHDRBS3 LIMS2 MUSTN1 CTSW HS6ST3 ZNF219 VIPR1 RBM43 CDKL2 EYA2 PITX2 AUTS2 COL14A1 PARD6A SCHIP1 USP20 IL1RAPL2 ADAMTS1 CGB5 SOWAHB TLR2 MAOA SLC2A4 E2F7 CLGN CSDC2 DAW1 GPR65 SMIM43 ARNT2 ITGA2 PGBD5 FRMD6 PADI2 PRCD TAF7L RAMP1 XIRP1 GPC5 CDH24 HTR7 UBALD2 PLCL1 PTPRU DNAJB2 PLXDC2 CCDC122 CDON FOXQ1 SMPDL3B SGCD POLI TMCC3 CSPG4 ZPLD1 KLF17 PASK INSYN2B CHRDL2 CMTM7 SATB2 MXRA5 AURKA GRPR ARHGEF10L GPRC5C NXPH2 PSG5 KIF5C GPR156 IGFBP5 LIPH ADRA1B BDNF KCTD20 LPXN SNX10 RHOU ANO1 AKR1B10 PRRG4 SAMD10 CPNE5 SCEL RAB20 CDS1 CARD9 BHLHE40 PXDNL WNT1 CXXC5 ZNF608 IRAG1 EPHA8 CDKN2B PSG1 CRYBA2 RDH10 KCNK12 CARMIL2 MCM10 EID3 DTX1 AMIGO1 BICDL1 HEY1 LHFPL1 WNT11 ANO2 LGALSL ESPN SNX18 ARRDC4 NDRG4 C1orf226 ISLR2 LRRN3 CHST2 GRID1 ATP2B3 IL34 GATM VWA5B2 TRIM58 ZNF423 PCDH9 WIPF3 PHLDB2 ARAP2 KCNB1 UBD RASL11A SIGLEC6 FGFR4 FAM167B GDF6 ALKAL2 IL1R2 CDK5R1 WNT9A HLA-DOB THBS1 PROC LRRC71 FSTL5 JPH1 CNNM1 APOC3 TTN LBX2 IL6R SYT7 GLYATL2 RGMA PHOSPHO1 RNF144B OTULINL PGCKA1 IGFBP6 CFAP99 ANXA3 DUSP9 PNMA8C EFNA5 DRAXIN PPARGC1A ANXA8L1 PHF11 PCBP3 RECK SLC19A2 LHX2 TRPM6 GPR68 PAPPA2 REPS2 SKA1 ABCG2 PHYHD1 SOCS3 SLCO4C1 IFIT2 PHF21B LAT KCNJ15 THBD ADCY5 PTCH1 ARSI MCOLN3 SSC4D KLHDC7B HROB GRAMD2A ANKEF1 ST8SIA6 DLL4 OLFM2 PPM1N SH2D4A ABCA3 ASIC1 SLITRK1 EPHA1 ARSJ BMP4 DAB2 TNFSF15 SOST EREG PALMD GRM4 TBC1D30 SPATA18 VCAM1 GPR39 KIAA1671 KRT7 SPTLC3 PCSK6 NR6A1 EXPH5 SDHAF1 CLDN1 KIF12 ELFN1 ARHGAP26 ZNF488 DEPP1 PPARD ARL4A PRKAR2B SLC14A1 DENND2C CA14 NLGN4X CMKLR2 FOXD2 ZBTB7C ARC CHRNA5 B4GALNT3 TMEM163 DCHS1 SPTBN5 RSPO2 XAF1 EML1 TEC ZNF467 MYEOV PLCD4 DNAJC22 COMTD1 ORC1 ATP1B2 EBI3 ESM1 JARID2 SCNN1A MGAT3 FAM131B GLCCI1 BLACAT1 PLAC8 WNT2 LURAP1L CCDC68 LRP8 LFNG NPIPB12 PALD1 MN1 ALK DPF1 CIMAP3 ENTPD3 GALR1 DUOXA1 PNMA8A PREX1 CGB8 ARID5B INA NOG TCF7 EFCAB5 AK5 NCKAP1L DLK2 FOXO6 KRTAP4-8 EBF4 TRIM55 DMBT1 LRP2BP EMILIN3 ICAM1 C11orf96 KLHL4 RRS1 ACSBG2 WAS TLE3 SLC6A15 CA8 LAMA1 COL9A3 ZNF674 GPR137C FBLL1 SLAMF7 TMEM215 ABCC3 BEAN1 PRSS48 LUM PROM2 NRIP3 FER1L6 PMAIP1 ISLR TTLL7 SHE C2CD2 FCGR2A CCDC144A CRYAB STARD5 FGD4 KLF14 PPP1R3G SORCS2 CSTF1 DKK1 TPH1 SIK1 ATOH8 NPNT H2BC9 ADAMTSL2 SERTAD4 VSNL1 TMEM178A GEM CACNA1D NPAS1 FGF20 SRRM3 SYTL2 BCL2L11 FRZB VSIG8 PAX3 ENPP4 THRB GNAO1 MIMS2 ANKRD20A1 KCNMB4 CDC20B STAC3 HBA2 TRIM67 CXCL14 IMPA2 GIPC2 GJD2 DDIT4L FAT1 GSTO2 YPEL4 UPP1 SPRY4 PAMR1 MAP3K7CL SCN1B SAMD11 C3orf70 CFB GPAT3 OSBP2 SLC18B1 NOTUM MSMP ATP8B1 KCNK6 C1QL1 UNC13A CD74 STMN4 MKX TINCR SHROOM2 ZNF804A PLCB4 GNA14 NEO1 IGSF9B ITGB8 GLI2 FAM222A VNN1 PCDH19 SMIM5 RPS6KA5 FRK GOLGA8F GAS1 APOA1 AMMECR1 ZC3H12B C19orf81 SULT1C2 ANKRD44 GNG4 TENT5A SLC40A1 NRXN2 TMEM130 PIF1 STMN1 HES2 ZDHHC14 PDE4D OASL HEYL ELMOD1 ANKH LZTS1 ARHGAP28 CEBPA BEX1 SOD3 SLC38A5 FRMD8 KRT18 CDKN1C NPPB AXIN2 SERTM1 RBM20 IQGAP2 TMEM119 FAM13C SGK2 EDN1 CITED1 FN3K P2RX7 CHST1 LRRC17 WNT10A NPR1 LLGL2 NKX3-2 PRAG1 DPH6 MT1A A2M MSX1 HGF DEPTOR SHOC1 CPA3 ABCB1 COL25A1 OR51M1 RGCC GM2A HEXB TMEM150C MSTN MATN3 NETO2 ABCA13 GNAL PKP3 TFEB GLRB ETV1 STBD1 PALM2AKAP2 NRG1 MAP1A SOX11 MAFA NOX4 DNM3 PRR16 XDH SLC19A3 ID4 HHEX SNX24 TMEM132B PRRX2 HBEGF PLSCR4 SOCS1 CENPN CYGB SLC16A6 KLF15 LPAR6 OVOL1 HSPA12A TEX15 CCL28 CA9 PHKA1 CDT1 RNF125 GPR35 ETS2 PIWIL2 HAPLN4 MARCKSL1 ERFE ALX4 GPC4 GCH1 EMILIN2 ADAM32 CFAP57 RASGRP1 RYBP IL17RB ADRB2 COL19A1 C19orf38 NTSR1 NRARP THAP8 LCE2A DIO2 ATRNL1 SLC29A2 REEP1 GALNT16 RASGRF2 SMCO3 KIT JCHAIN CGN LMO2 OLFML2A FILIP1L PPM1H CD1D INMT FHIP1A ZNF396 ASF1B SPSB1 CEMIP EMP2 RUMY3 COL6A6 MBP UGT8 MGARP BAIAP2 OPCML MICOS10-NBL1 DRGX NRG2 KCNK13 MFNG ICAM2 KRT23 CLSTN2 AKNAD1 RAD54L LIMCH1 ITGA4 SAMD12 SLC2A12 ST14 COL27A1 IL23A BCL3 SLCO1A2 AFF2 AOX1 TMEM92 CGB3 LGR5 PDE2A SP6 TBC1D3E TRH AVPI1 SLC16A14 LRRC8C PIK3C2B DDIT4 NEFM ITGB4 SPRY2 AP1S3 CCN3 MTUS2 SLC16A7 TAFA3 DGKI LGR6 TRPV4 RASL11B BMP8B IGSF23 NKAIN1 SNCAIP ACKR3 DDHD1 NRGN CPA4 C5orf63 SMPDL3A NRTN ARID3B ADORA2B TLR5 ICAM4 VTN TNFSF4 ABCB6 UCP1 SLC15A3 GSAP SMIM10L2B RAB11FIP1 NEDD4L KLF7 PGF FGF16 CD6 LINGO1 SUSD4 ZNF774 EBF2 FNDC5 SLCO4A1 CHST8 GPR17 USP53 JAK3 STX1B ACTC1 DOCK3 CHI3L2 RBPMS2 PTGES GREM1 HSPB7 IL11 FGFR3 SMPD2 ITPRIP MEDAG ZCCHC12 PRSS23 CX3CL1 TTC39A RAPGEF3 CCDC110 IGDCC4 THSD7A GJD3 PGM5 ARHGEF26 NTN1 CITED4 PLCD1 SULT4A1 PTPRN2 CYP46A1 GATA3 MTFR2 GAP43 CKAP2 FAR2 OLR1 LRRTM2 TINAGL1 ALOXE3 COCH CLDN11 WNT7B ERCC6L EPDR1 GPR146 FOXP1 MEF2C TLL1 CPA5 PPARA NEXMIF AFF3 GREM2 ACTBL2 TACSTD2 KCNC3 DENND2B SLCO5A1 CDK15 TSPAN12 GINS4 C1orf21 VSTM4 EFNA3 FIBIN TMEM40 SLC1A1 SOX7 MAP7 SYNE1 SPINK5 EPB41L4B DYNLT5 MCM5 CEBPD MB21D2 COL28A1 KCNK15 ZNF385D SLC7A5 PITX1 KIF21B NFE2 APOBEC3H ZFYVE28 PSG6 DCC AQP5 SYTL3 AKR1C1 GJB3 CLCN2 SLCO2B1 ACVR1C CACHD1 CFAP221 GRAMD1B DCTD OSMR DCLK1 PRRT4 ALDH1B1 TNC LRRC10B MCMDC2 MROH2A INSIG1 GRK5 AQP10 EFHD1 EPSTI1 SLC38A4 SEMA3C DES SEMA3B POPDC1 PDE3A TMEM121B HCFC1R1 SNX22 CLDN6 PTPRO PTPN22 PTGER2 OR10A6 CSGALNACT1 MT2A B3GNT4 RGS17 MET VGF GSTA1 GABRB3 PCDH12 TH CAMK4 IHH HESX1 VEGFC BACE2 MYOZ2 JAG2 NPPC TNS4 RHBDL3 PROSER2 CMSS1 TRIB1 TAS2R1 FANCA CAMKMT MME NCKAP5 NR4A1 EGR2 BACH2 SLITRK6 TNFAIP8 EPHB3 ZNF366 KCNH1 SLC1A6 GRB14 PSORS1C1 VWF ADA RASSF5 KCNG2 DENND3 PKDCC SHANK2 SATB1 GPR83 SYT2 DCN FAT2 RNF182 MDGA1 SPOCD1 GMPR FA2H MMP8 TENT5B SYNE2 DEF6 PLEKHG1 SSTR1 FBXO15 RAB33A DRD1 ANKRD1 NDP PTGER4 TBXAS1 RASGRP3 TCAF2 DLK1 PAQR7 BCL2A1 MCTP1 MYO1D CLEC2D SLC1A2 PTH1R CYP26B1 ALDH3B1 INSYN2A LYPD6B HOPX RAP1GAP ATP2B4 GALNT9 TRNP1 BDKRB2 P2RX4 EPOP DENND2A ACTA2 LCTL B3GNT5 TFEC AZGP1 RNF207 CYP24A1 SHH DCDC2 SOBP ADGRB3 ANGPTL2 RNASE4 BIRC3 PRMT8 RTL10 ZNF792 PLCG2 CENPS-CORT CRACD TGIF1 SLC1A3 CLDN3 SNTB1 PTPRQ GAL TRAF1 PFKFB4 GLIPR2 SNCA ARL4D SLC22A3 BDKRB1 N4BP3 ACSL6 KCNJ5 PAG1 MAFF TPBGL WNT16 CD82 PSG9 APOLD1 B3GALT1 LMCD1 XIRP2 PPP1R1B PTTG1 SCN5A MCOLN2 TNNT2 HES6 DIO3 IGF2 GBP2 SCN3B SLA CADM1 PSG3 PRDM6 IGSF9 NPY4R MYL2 CHST10 AGT CPAMD8 ZBTB2 ADAMTS9 DSC3 TRIM26 HSD17B8 SH3BP1 KALRN TNFRSF19 CDC42EP3 VXN CACNA1C SYT12 XKRX TUSC1 PAQR9 TMEM63C ENHO LMO3 PPFIA4 PRR15 ME3 ALDH1A2 CSF1 GJA3 LRFN5 ATP8A2 FLT4 ANKS1B NECTIN1 IFIT1 EFNB1 TMEM71 BCL11B AKR1C2 RET VSIR CHRNA1 CARF GREB1L RIBC2 CXCL5 IL16 NTN4 MAN1C1 GASK1B SYN1 SLC27A6 ABTB3 F8A2 DOCK8 GRP COXFA4L3 AVIL LPCAT2 LHX4 NPAS4 CYP7B1 WNT3 BAIAP3 TGFB2 CRYM NCOA7 PELI2 SPATA31H1 SOX8 GGACT ZNF860 EEIG1 ABCC9 PGAP4 NR3C2 CSRP3 BLM RHEBL1 MATN1 PDE1A TMPO NEURL1B SPEG RAB7B AARD MMP7 SLC39A8 PIK3AP1 MPDZ PEG10 SPRED2 SMOX MARK1 RGS9 FLG PIEZO2 NPIPA8 ST8SIA4 WNT6 RNF144A TXNRD1 CLDN16 SP9 EGFLAM NGEF PLAC1 NABP1 TTLL5 PRR36 LYL1 FRMPD4 TAMALIN MPP7 JAKMIP3 PIK3IP1 COLGALT2 SLCO2A1 TMEM169 KCNK3 PLAAT3 OCA2 NAALADL2 FOXE1 ZBED3 MB CTSV MYZAP TAGLN3 TMEFF2 HSPB3 ITPR3 LEF1 PRXL2C ITGA8 ARHGAP6 TRAF5 MANSC1 FZD2 NRCAM CACNG6 ID1 NSG1 RRAD KIF26A STON1-GTF2A1L GBX2 CBLN2 TBX1 RTN4R GADD45A DCHS2 IL33R PRKCB ARHGAP20 SNED1 SLC6A6 KCNH2 MMP15 LRRN1 FXYD7 TM7SF2 CNN1 NHSL2 STK32B FAM162B CA7 GADD45G MYLIP GALNT8 NET1 COL26A1 CARD19 NEDD9 MGAT4C CHRM4 SLC46A3 SLC8A3 KCNJ8 SEMA7A PHACTR2 PLCH1 INKA2 CHD5 AJM1 TMEM100 MYCN GFI1 CRISPLD2 TM4SF18 ATP8A1 KCNH3 HOGA1 CEMIP2 LYPD6 INPP5A SBK1 NAGS ANKLE1 PDE1B RBP7 EPPK1 MCTP2 CISH ANKRD33B ST6GALNAC2 TMEM158 B3GAT1 CCNA1 ALPL LDB3 B3GALT5 CHRM3 MYB CTHRC1 TMEM265 PITPNC1 SCN4B C11orf52 PPM1F TMEM37 MCF2 TNFRSF1B CHRM2 KCNK4 S100A10 MAP3K14 FSIP1 LPAR3 CFAP54 DYNC1I1 CCNI2 FLRT2 WWC2 NR4A2 NALF1 OPRD1 TCP11L2 PDE8B CCND1 NMNAT2 MFSD6 NTNG1 LRRC4 MATCAP2 C1QTNF9 BCOR PRKAA2 SLC16A4 LHX6 GPRC5A PDE10A TIPE3 HSD11B2 GCK GIPR IL2RB RASSF2 VIT CD34 LGI1 ZP4 EPHB1 PDGFB ZNF704 ZNF730 SGO1 MTMR1 SSTR2 IGSF3 MEST PLEK SYT1 EPGN SYN3 FAM50B CD24 COL8A2 RTN4RL1 ELMO1 RRM2 SERPINB7 SYBU DOC2B ERC2 DMD STOX2 ZNF365 LGI3 CEND1 CD109 PRND MARCHF3 LONRF3 NDRG1 GPN1 COL5A3 NRXN3 LSP1 ABTB2 HBA1 CDHR3 CRHR1 ELN CASZ1 SOAT2 POU3F1 DLX2 EFR3B MEGF10 TSPOAP1 THBS4 SEMA6A MERTK CITED2 PRLR KCNQ5 TIAM1 TNFSF10 STUM DSC2 SUSD2 NEGR1 TUBB3 TGFA RBM47 NDNF MMP25 KAZN CASP1 TLL2 CDH4 ENKUR PODXL CCL2 ANG NIM1K KIRREL2 NCOA2 RGS2 LAPTM5 VASH2 PDE7B BMP8A SPIN4 ANK1 CDSN TNFRSF21 BANK1 HSD17B6 SH3GL2 C19orf33 NETO1 KCNA2 WNT9B CD83 C7 JPH2 DMKN RASSF10 TNFSF18 LRP4 NMT2 NECAB2 DIPK2A MAST4 PMEPA1 CCL26 DTX4 MYL3 NOL4L FANCE CD93 CAMK1G KCNF1 PARD6G WNT7A MAOB CPA6 HS3ST5 SLAMF1 EGF PTGFR SLC48A1 SLITRK5 ETV4 GRHL3 MSANTD3-TMEFF1 DACT1 RBP4 BATF2 ISM1 FGD5 SNAI2 GRAMD2B PDZK1 NRXN1 PACSIN1 EZH2 LXN SOX15 ATP6V0A4 KLF9 PDE5A TCIM FRY CCDC80 FGF2 UGT1A6 MSC ITPK1 PDLIM1 GALNT3 CRACDL PLXNA4 ITGB5 NOVA2 LRRC15 SHF TMIE RERGL ITGA6 EML6 MAML3 ZNF233 MYCT1 SLIT2 FAIM2 SOWAHD KIF26B CTAGE1 WSCD1 GPC6 SLC6A13

Column: PATH-257-579-s008.xlsx-HEY1_vs_MSC-HEY1-ctrl-geneSymbol
Genes (186): FBXL16 ATCAY PRNP P2RY6 ANPEP RGS20 SPTBN2 ADGRG4 CGN AQP1 TNFRSF6B MELTF ATOH8 IFITM10 KCTD12 KRT7 CATSPER1 SH3TC1 FLT1 CFAP299 DCLK1 IGFBP3 SYP FGFR3 SCN3B DUSP5 DDIT4L RAB7B WNT10B ABCC3 PAQR5 OLR1 HLA-DRB1 TENT5B MYCL TSPAN18 ZDHHC23 PALM3 GNPDA1 KIF17 UPK1B GALNT8 PCSK9 SNCB IL31RA CORO2A GEM CYP1A1 CRYAB KCTD14 SLC19A3 PVRIG PCDH10 RAB38 AKAP12 UNC13A KRT81 AIF1L TRIM7 RAB27B CD109 HEY1 ANGPTL4 FCMR VWF IGSF9B MEX3B F3 KRT86 SYT16 L1CAM LUM TMEM171 AFAP1L2 SERPINB2 STRA6 COL11A1 NUDT10 IGSF23 GOLGA8G NPPB SEMA3B TMC6 STIMATE-MUSTN1 BBOX1 TRPM2 KCNJ6 P2RX6 ALOX15B PLAC8 DEPTOR DNAJC12 TIMP3 TRPA1 CCDC184 KCNT2 PTGES CASZ1 SCG2 GCNT4 LOXL4 PLEKHS1 SP6 OLFM1 PLPP4 TSPAN1 KRT17 PSG2 COL5A3 COXFA4L3 IL7R MT1E TMEM198 PSG6 APC2 LIMCH1 TMEM255A RHOU P2RX5 SIPA1L2 B4GALNT1 GPR39 LPCAT2 C11orf87 CCL26 SMPD3 IFIT1 STBD1 SH2B2 STK32B MPZL2 CCND1 COL15A1 TMEM44 CLMB CYP1B1 PRELP PIK3R5 TMEFF1 RUNDC3A TOX KIT DEF6 A4GALT RASGRP2 RRAGD ME1 MMP15 KISS1 TNXB TINAGL1 COL8A2 THBD MT2A LONRF2 UPP1 ASB5 SLC48A1 KRT16 TENT5C ERBB3 PADI1 AFP FAM167B NPTX1 C3 DCHS1 MYEOV COL24A1 MAPT TMEM119 SDC3 RGS11 ENTREP2 TPD52 XKR7 CDKL2 SLC38A5 FLVCR2 CASS4 ADAMTS15 EFHD1 SOX15 EFCAB6 TRIM10 ITGB4

Column: PATH-257-579-s008.xlsx-NCOA2_vs_NCOA2-ctrl-geneSymbol
Genes (73): RGS7BP PDGFB LTF IL31RA RIMS2 GPRC5B RIMS4 TNFSF10 TYRP1 SULT1E1 SLC2A5 CAMSAP3 COL9A2 RPL36A-HNRNPH2 TMOD1 PLCL1 KCNE4 DES NCOA2 EPGN PRSS35 TMEM265 NEFM SH3BGR NPPB LMCD1 GPC6 FAM20C GFRA3 MELTF DHRS3 SEPTIN1 PLEKHS1 GPHA2 MGP FBXO15 GJA5 RAB7B CLSTN2 SRRM3 SYT15 BCL2A1 PLAC8 KRTAP1-5 WNT9B SULT1B1 PLN EFHD1 SOST CD7 ITGAM SHOC1 RARRES1 MCTP1 HR DKK2 TNFRSF11B BDKRB1 AMTN COLEC10 ABCA1 FLG FAM187A SOWAHD RUBCNL IGF2 EGR2 SYNPO2L A2M PCDH10 ZPLD1 DNAAF19 TENM2

Column: PATH-257-579-s001.xlsx-Primers_for_RT-qPCR-Target_Gene
Caption: 2−ΔΔCt method. The sequences of PCR Primers used are listed in supplementary material, Table **S1**  Table S1. Sequences of primers used for RT‐qPCR  Click here for additional data file
Genes (13): MYB WNT7B HES1 SHH CCND1 IHH WNT11 WNT10B PDGFB BCL2 SOX4 FGF18 PDGFRA
